Paper: PMC4726756
Gene lists read by software from the paper's tables and supplementary files (Rummagene). Names were converted to human gene symbols, whatever the organism studied; row order is not kept.

Column: pone.0147483.s003.docx-0-S3Table_1_Mean_Comparison_in_CO_of_the_expression_of_TH_and_DR_in_PBMCs_between_individuals_with_and_without_obesity_BMI_defined
Caption: defined did not show differences in mRNA levels of TH and DR in PBMCs (**S1 Table**)  Comparison in central obesity (CO) of TH and DR expression in PBMCs between individuals with and without obesity BMI defined.(DOCX)  Click here for additional data file
Genes (5): DRD2, DRD3, DRD4, DRD5, TH
